Source: Rummagene, which extracts columns of genes from supplementary tables. Genes are given as human symbols even where the study used another organism, and not in the table's order.

Genes (75): CCL1 CCL11 CCL13 CCL17 CCL19 CCL2 CCL20 CCL21 CCL22 CCL23 CCL24 CCL25 CCL26 CCL3 CCL4 CCL7 CCL8 CD40LG CSF1 CSF2 CSF3 CX3CL1 CXCL1 CXCL10 CXCL11 CXCL13 CXCL2 CXCL5 CXCL6 CXCL8 CXCL9 FGF2 HGF IFNA1 IFNG IL10 IL13 IL15 IL16 IL17A IL18 IL1A IL1B IL2 IL20 IL21 IL22 IL23A IL27 IL2RA IL3 IL31 IL34 IL37 IL4 IL5 IL6 IL7 IL9 KITLG LGALS3 LIF MIF MMP1 NGF PTX3 TNFRSF1B TNFRSF8 TNFSF10 TNFSF12 TNFSF13 TNFSF13B TREM1 TSLP VEGFA
Column: 10238_2025_1841_MOESM1_ESM.docx-0-Cytokine

Paper: PMC12339652
